Paper: PMC4750114
Gene lists read by software from the paper's tables and supplementary files (Rummagene). Names were converted to human gene symbols, whatever the organism studied; row order is not kept.

Column: srep19069.nxml--Transcription_Factor
Caption: expressed during spermatogenesis. Corresponding transcription factors recognizing the most enriched motifs were listed in **Table 1**  The potential key transcription factor involved in spermatogenesisSP1LEF1PAX4unknown*NRF1TCF3NFATGATA1HNF4AMAZJUNMYOD1NFARMLLT7REPIN1TFAP4ELK1MYC
Genes (10): LEF1, PAX4, SP1, REPIN1, MYC, ZEB1, FOXO4, JUN, MAZ, TCF3

Column: srep19069.nxml--Transcription_Factor_1
Genes (16): FOXO4, LEF1, TCF3, MAZ, ILF3, TFAP4, SP1, PAX4, GATA1, HNF4A, NRF1, REPIN1, MYOD1, MYC, ELK1, JUN
